Paper: PMC11992850
Gene lists read by software from the paper's tables and supplementary files (Rummagene). Names were converted to human gene symbols, whatever the organism studied; row order is not kept.

Column: 12967_2025_Article_6447.nxml-Table_1-MMP_isoform
Genes (8): MMP10, MMP12, MMP13, MMP2, MMP3, MMP7, MMP8, MMP9
